Paper: PMC13606157
Gene lists read by software from the paper's tables and supplementary files (Rummagene). Names were converted to human gene symbols, whatever the organism studied; row order is not kept.

Column: v1.xml-Table_2-Gene
Genes (5): CSNK2B, NPRL3, RYR1, SETD5, SYNGAP1
